Paper: PMC8243020 (part 3 of 6)
Source: Rummagene, which extracts columns of genes from supplementary tables. Genes are given as human symbols even where the study used another organism, and not in the table's order.

Column: mmc8.xlsx-Supplementary_Table_7-Unnamed_36
Genes (152): ABCC3 ACAA2 ACY1 ALMS1 ALOX5 AURKA BIRC5 BORA BRCA1 BTRC BUB1 BUB1B CCL8 CCNB1 CCND1 CCNE2 CD1C CDC20 CDC25A CDC25B CDC26 CDC6 CDCA5 CDH24 CDK1 CDK4 CDKN1A CENPF CENPL CENPN CENPO CENPP CEP128 CEP55 CEP72 CHAMP1 CKAP5 CLU COPB2 COPG1 CYP24A1 CYP26B1 CYP4F12 DEFB1 DHFR DNAH1 DSC2 DSN1 DST DYNC1LI1 ECT2 EME2 ENTR1 ERCC6L FANCM FCGR1A FSD1 GAB2 GCNT4 GDF15 HASPIN HAUS6 HMGB2 HSPBAP1 IDI1 KIF2A KIFC1 KLHL22 KLRD1 KNSTRN KNTC1 KPNB1 KRTAP5-10 LIG3 LIPE MAD2L2 MAFG MCM4 MDC1 MDM4 MELK MLF1 MME MRE11 MSH3 MTBP MTOR MYH10 NCAPD3 NCAPH NDUFAB1 NIPBL NUDC NUP62 ORC1 PAF1 PALB2 PAM PCNT PDE4D PIN1 PIWIL1 PLAGL1 PLK1 POLB POLE3 POLR3G PRKDC PSMB1 PSMB7 PSMD5 PVR RAD21 RAG1 RAN RCC1 RECQL4 RGS6 RING1 RPA2 RPL13A RPL41 RPLP1 RPS24 SAPCD2 SCLT1 SET SGO1 SKIC8 SMC2 SMC3 SNRNP40 SOCS1 SPAG5 STAG2 STAT1 SULT1C2 SWI5 THOC1 TIPIN TNFAIP3 TOP2A TRIM46 TUBA1A TUBA1C TUBGCP6 UBE2I UGT1A7 UGT1A8 XRCC1 ZMPSTE24 ZWILCH

Column: mmc8.xlsx-Supplementary_Table_7-Unnamed_37
Genes (150): ALMS1 ANAPC4 APOE ATP1A1 ATP2C2 AURKB B9D2 BRCA2 BUB1 BUB1B CBX2 CCL11 CCNB1 CCNB2 CD1C CDC25B CDC25C CDC6 CDCA5 CDK11B CDK5R1 CDK5RAP2 CDKN2C CENPF CENPK CENPL CENPN CENPP CEP72 CIT CKAP2L CKAP5 CKS2 COMT CSNK2A1 CTLA4 CTSH CXCL3 CYP24A1 CYP4F2 DEDD DHX36 DNAH1 DUOX1 DYNC1LI1 DZIP1L E2F1 ECT2 EME1 EXO1 FANCA FAT1 FBXO5 GEN1 GINS3 GIT1 GNL1 HAUS6 HMGB2 HPGDS HUS1 ID2 IFITM3 KDM2B KIF18A KIF1B KIF20B KIF4A KIFC1 KNSTRN KPNB1 KRT33A LIG3 LRP8 LRWD1 MAD2L1 MAD2L2 MAOA MAPK3 MCM4 MCM6 MLH3 MRE11 MSH6 MT3 MZT1 NECTIN3 NEFM NEK6 NINL NSMCE2 NSMF ODF2 PARP9 PCCA POLA2 POLE2 POLR3F PPP2R5E PRC1 PRKDC PSMA1 PSMB2 PSMB9 PSMC3 PSMC3IP PSMD7 PSME3 PSRC1 PTTG1 PVR RABGAP1 RAD18 RAD21 RAD23B RB1 RECQL4 RFC2 RFWD3 RMI2 RNF8 ROR2 RPL10 RPLP0 RPLP1 RPS9 SCLT1 SET SFMBT1 SKIC8 SMC1A SMC5 SMCHD1 SPTBN1 SPTLC1 STAG2 STAT1 SURF4 SWI5 TP53 TRA2B TTC19 TUBA1C UBE2E2 UGT1A6 UGT1A7 UGT1A9 WDR73 XIRP1 ZW10

Column: mmc8.xlsx-Supplementary_Table_7-Unnamed_38
Genes (154): ABHD2 ADH4 AGBL5 ANAPC2 APOE ATG5 ATP1A2 BAG6 BEND3 CARM1 CCL15 CCNB1 CCNE1 CDC25C CDC6 CDCA5 CDCA8 CDK1 CDKN2D CENPM CENPN CEP72 CEP78 CHAF1A CHAMP1 CKAP5 COL17A1 COPA CYP4B1 CYP4F11 CYP4F12 DAXX DEGS1 DEK DNAH1 DPF1 DPF2 DSP DUOX2 DYNC1LI1 ECT2 EME1 EME2 ERCC6L EXO1 FADS2 FANCG FBH1 FEZF1 FOXM1 FOXP1 GATA2 GSTZ1 HAUS6 HFE IFT122 IFT81 IGF2R INPP5D IQCB1 KDM1B KIF13B KIF18A KIF2A KIT KLHL22 KPNB1 KRT34 LAG3 LIG3 MAD2L2 MCM6 MEF2C MFN1 MIS18BP1 MRE11 MSH6 MSTO1 NASP NCOA6 NFIX NSMCE2 NUDC NUF2 NUP62 OPTN PAQR7 PCID2 PCNT PLK1 PLPP6 POLA2 POLD3 POLE2 POLQ PRDX1 PRKDC PSMB2 PSMB4 PSMB5 PSMB9 PSMC1 PSMC4 PSMD14 PSMD8 PSME3 PTPA RAD21 RAG1 RCC1 RECQL4 RFC5 RNF168 RPA2 RPL9 RPLP0 RPS23 RPS28 RUVBL1 SEC13 SEH1L SET SGO1 SHTN1 SPAG5 SPC25 STAG2 STAMBP STK33 SULT1A2 SUPT6H SUZ12 TACC3 TATDN2 TENM3 THOC5 TOP2A TOX4 TP53 TPT1 TRERF1 TRIM36 TTC19 TTK TUBB2A TUBD1 TXNRD1 UBE2L6 UGT1A6 UGT1A9 UNG WASHC5 WRAP53 XRCC1

Column: mmc8.xlsx-Supplementary_Table_7-Unnamed_39
Genes (149): ACAT2 ACTN1 AHCY AKR1B10 ALMS1 ANAPC2 ANAPC4 BICD2 BLOC1S2 BUB1B CCL18 CCL5 CCT6A CD1E CDC25B CDC26 CDC6 CDK2 CDK5RAP2 CDKN1A CENPF CENPK CENPM CENPN CENPO CENPQ CENPW CEP72 CFAP157 CHAF1A CKAP5 CXCL9 CYP4F8 DBF4B DNMT1 DSN1 DYNC1LI1 ECT2 EIF4EBP1 EME2 ESPL1 ETHE1 EXO1 EZH2 F2 FADS2 FEN1 FIGNL1 GATAD2A GCNT4 GFI1 GTPBP4 HELLS HFE HMGB2 HPGD IL17RC IL27RA KIF20B KIFC1 KLHDC3 KPNB1 KRT81 LAG3 LAMP1 LIG3 LRP2 LRP8 LZTS2 MAP2K1 MAPKAPK2 MDM4 MITD1 MMAA MPZL2 MRE11 MSH2 MSH3 MSH6 MYH15 NEK6 NPHP4 NUDCD3 OPA1 PARP9 PAX6 PDS5B PLK1 PLK4 POLB POLD2 POLE2 POLE3 POLR2D PPP2R5E PRDX6 PSMA2 PSMB5 PSMB7 PSMC1 PSMC2 PSMD1 PSMD10 PSMD14 PSME3 PSRC1 RAD21 RAD23B RAN RFC2 RFC4 RFWD3 RPA2 RPL13A RPS24 RPS28 RPS8 SERPINB9 SH2B1 SKIC8 SMC3 SMC4 SMCHD1 SMTNL1 SOX17 SPAG5 SPC25 SPRY2 STAG2 STAT1 STC2 STIL TACC3 THOC5 TOP2A TP53 TUBA1A TUBB2A TUBB3 TUBGCP3 UBE2V2 UGT1A1 UGT1A9 UHRF2 XPO1 XRCC1 ZMIZ2 ZNF804A ZW10

Column: mmc8.xlsx-Supplementary_Table_7-Unnamed_40
Genes (151): ABHD14B ACAT2 ACTN2 ADAM17 ADH4 AKR1C2 ALCAM ANAPC4 AP5Z1 APOE ARCN1 AURKA AURKB BLOC1S2 BUB1 C1R CCNB1 CCND1 CD1E CDC20 CDC25B CDK2 CDK5RAP2 CENPA CENPK CENPL CENPM CENPO CENPW CEP170 CEP290 CEP72 CEP78 CHAF1A CHAF1B CHAMP1 CKAP5 COLEC10 CRIPT CSNK2A1 CUL4A CYP26B1 CYP4F11 CYP4F2 CYP4F3 DNAH14 DSN1 DUOX1 DYNC1LI1 E2F6 EIF4A3 ENDOG ERCC6L FANCB FSD1 GSTZ1 HEY2 HNRNPC HSD17B8 ID3 IL33 JUNB KIF18A KIF2A KIF4A KIFC1 KLHDC3 KNSTRN LIG3 MAD2L2 MCM10 MEIS2 MELK MRE11 MSH6 MYH10 NASP NCAPH NOC2L NOP53 NSMCE2 NSMF NUP62 OPN3 OPTN PCSK9 PDS5B PIF1 PLK1 PLK4 POLE3 POLR2G POLR3C PSMB7 PSMB9 PSMC2 PSMD11 PSMD14 PSMD2 PTP4A1 PTX3 RAB11FIP3 RAD21 RAE1 RAG1 RDH14 RFC5 RMI2 RPA2 RPLP1 RPS24 RPS9 RUVBL1 SEH1L SHROOM3 SKP1 SLBP SMARCB1 SMC1A SMC4 SMCHD1 SNX4 SPATA2 SPC25 SPG7 SRGAP2C SULT1A1 SUMO1 SUPT6H TACC3 THOC5 TIMELESS TIRAP TOP3A TOPBP1 TP53 TTL TUBA1C TUBAL3 TUBB2A TUBB3 UBE2C UBE2T UBE2V2 UFD1 UGT1A1 WAC WASHC5 XPO1 ZMPSTE24 ZW10

Column: mmc8.xlsx-Supplementary_Table_7-Unnamed_41
Genes (149): ABCF3 ABL1 ACAA2 ACOT7 ACP5 ADGRG1 AGBL5 AIF1L ANAPC4 AP2B1 AURKA AURKB BAZ1B BLNK BTRC BUB1 CCNB1 CDC25A CDC25B CDCA5 CDK1 CDK2 CDK5R1 CDK5RAP1 CDK5RAP2 CENPF CENPL CENPM CENPN CENPO CEP72 CHAF1A CHAMP1 CHORDC1 CIT CKAP5 CKS1B CUL4A CYFIP2 CYP24A1 CYP26B1 CYP4F12 CYP4F2 CYP4F22 DAXX DBF4B DLGAP5 DSC2 DSCC1 DUSP1 DYNC1LI1 EPHB2 ESPL1 EXO1 FBXO5 GAS2L3 GEN1 GPX1 GTF2H4 HASPIN HFE HLA-DPA1 HSF1 IL4R KIF18A KIF24 KIF2A KIFC1 KLC3 LBR LSS MAD2L2 MAP2K1 MCM10 MCM4 MGMT MICB MITD1 MRE11 MSH3 NASP NCAPH NEK6 NINL ODF2 P3H3 PALB2 PARP1 PCGF3 PGR PLAGL1 PLK1 PLK4 POLB POLD3 POLE3 POLR1E POLR2K POMC POT1 PPP2R5D PPP2R5E PSMA2 PSMA7 PSMB9 PSMC1 PSMC3 PSMD12 PSMD3 PSRC1 RAD21 RAE1 RCC1 RFC2 RFC4 RIF1 RMI2 ROR2 RPLP0 RPS23 RPS9 RTKN SALL4 SCPEP1 SEH1L SLC25A33 SMC3 SMC4 STAG2 STAT6 SULT1A2 SUMO1 SUPT6H SUV39H1 SUZ12 TCFL5 TIMELESS TNFAIP3 TOP2A TOP3A TRERF1 TRIM44 TUBA1A TUBAL3 TUBB2A UBE2E2 ZMPSTE24 ZP3 ZWILCH

Column: mmc8.xlsx-Supplementary_Table_7-Unnamed_42
Genes (147): ABHD2 ACLY ACY1 AGBL5 AKR1B10 ANKRD26 ASF1B ATG5 AURKA AURKB BIRC5 BUB1 C1QC CALM2 CBR4 CCL25 CCND1 CD8A CDC20 CDC25A CDC25C CDC26 CDCA5 CDK1 CDK5R1 CDKN2A CENPA CENPF CENPM CENPO CENPQ CEP72 CEP78 CHAMP1 CKAP5 CKS1B CNTROB CSNK2A1 CYP4B1 CYP4F2 CYP4F8 DNA2 DNAJC24 DST DYNC1LI1 E2F7 EHD3 EP300 ERCC6L ESPL1 F2 FANCA FBXO5 FEN1 FGR GPSM2 GSTK1 HASPIN HAUS6 HEY2 IFIH1 KIF20B KIF2A KIFC1 LCAT LRRC4B LZTFL1 MALT1 MAPK1 MCM4 MCM6 MDM2 MDM4 MELK MIS18BP1 MTRR NCAPD2 NCAPH NEIL1 NEIL3 NR2F2 NSD2 NUDC NUP160 ODF2 OSBPL6 PALB2 PARP3 PCGF3 PCNT PIN1 PLA2G4A PLK1 POMGNT2 PPP2R5E PRIM1 PSMA2 PSMA7 PSMB1 PSMC1 PSMC2 PSMC4 PSMD13 PSMD4 PSME3 PTX3 RAB11FIP3 RACGAP1 RAD21 RECQL4 REN RFC5 RFWD3 RIDA RNF168 RPA2 RPS23 RPS28 RPS8 SEMA4A SEMG2 SF1 SMC1A SMC2 SNAI1 SPC25 SPTBN2 SSTR5 STAMBP STIL STRA8 SULT1A1 SULT1A2 TAC4 TBX3 TOP2A TRIM37 TTL TUBA1C TUBB2A UHRF2 USP18 YEATS2 YPEL5 ZMIZ2 ZMPSTE24 ZNF175

Column: mmc8.xlsx-Supplementary_Table_7-Unnamed_43
Genes (146): AACS ABL1 ACSM6 ACTN1 ADAM17 ADH4 ALDH1A3 AP1S3 ATG7 AURKB BARD1 BAZ1B BBS2 BRF2 BUB1 C1QA CCNB1 CCND1 CCNE1 CD14 CD46 CDC26 CDCA5 CDK5R2 CDKN1A CENPF CENPH CENPK CENPL CENPO CENPU CEP290 CEP72 CFAP157 CHAC1 CHMP2A CKAP5 CKS2 COPB2 CYP24A1 CYP4F11 CYP4F12 DBF4B DCTN1 DNMT3B DSN1 DST DUSP1 DYNC1LI1 ECT2 EID1 ESPL1 EXO1 EZH2 FEN1 FOXM1 GAPT GEN1 GTF2H1 GTPBP4 HASPIN HDAC2 HFE HLA-DPA1 HNRNPL HUS1 ICAM1 IDE JMJD6 KIF20B KIF4A KIFC1 KLHL22 KNTC1 LIPE LRP2 MAD1L1 MALT1 MAST2 MCM4 MCM6 MICB MIS18BP1 MLH3 MRE11 MTBP NASP NCAPD2 NCAPH2 NCOA6 NDC1 NECTIN3 NEIL1 NEK6 NINL ODF2 OSBPL3 PAGR1 PAK2 PARP2 PCNT POLD2 POLR2D PPP2R5E PSMA7 PSMB1 PSMC2 PSMC3 PSMD1 PSMD13 PSMD14 PSMD5 PSME3 PTTG1 PYGO2 RABEPK RABGAP1 RACGAP1 RCC1 RDH14 RPA2 RPS24 RPS8 RUVBL1 SALL1 SAMHD1 SASS6 SERTAD1 SKP1 SLC5A7 SMC3 SPTBN1 STAG2 STMN1 SULT1A1 SUV39H1 TERT TIMELESS TNFAIP3 TRIM36 TUBA1A TUBB3 UNG USP3 VSTM2L WRAP53

Column: mmc8.xlsx-Supplementary_Table_7-Unnamed_44
Genes (135): ACTN2 ACY1 AGBL5 AKR1C2 ALDH1B1 ALDH8A1 ANAPC4 AQP1 ASF1B ATAD5 AUNIP AURKB B9D2 BBIP1 BCL2L12 CABLES2 CCDC69 CCNB1 CD83 CD8A CDC25C CDCA5 CDK1 CDK5RAP2 CDK9 CENPA CENPF CENPH CENPL CENPN CENPQ CHAF1A CHEK2 CKAP5 CKS1B CNTN4 COMT CXCL11 CYP4F22 CYP4F8 DNA2 DRC9 DUOXA2 DYNC1LI1 ECI2 EHD3 ERCC6L ETHE1 FANCG FANCM FBXO5 FEN1 FIGNL1 GPSM2 GPX2 HASPIN HDAC10 HFE HIRA HNRNPU HPGDS HSF1 HTR1D IFITM1 KIAA0319 KIF18A KIF20B KIF4A KIFAP3 KNTC1 LMNB1 MAD2L2 MAPK3 MCM6 MLH3 MSH6 MSTO1 NCAPH NEIL3 NFKBIB NIPBL NPC1 NUDC NUP188 PARP9 PCNT PDLIM4 PLPP6 POLB POT1 PPP2R5E PRMT5 PSMB1 PSMB2 PSMC3 PSMC4 PSMD14 PSMD2 PSMD7 PSME3 PTX3 RACGAP1 RAD21 RAE1 RB1 RCC1 RFWD3 RHOT2 RNF8 RPA2 RPS9 SAC3D1 SCPEP1 SMC1A SMC2 SMC3 SMCHD1 SNX33 SPACA9 STAG2 STAU1 STMN2 SUMO1 SUPT6H THOC1 TP53 TTK TUBA1A TUBAL3 UBE2I UBE2V2 UHRF1 XPO1 ZBTB1 ZMPSTE24

Column: mmc8.xlsx-Supplementary_Table_7-Unnamed_45
Genes (134): AGBL2 ALCAM ANAPC4 ASNS ATAD5 AURKA AURKB BRK1 BUB1 CCL3 CCNE1 CDC25A CDC6 CDK5R1 CDK5RAP2 CENPF CENPK CENPL CENPM CENPQ CEP78 CHAF1B CHAMP1 CKS2 CLIC4 COPS7B CXCL5 CYP4F2 CYP4F3 DBF4B DCTN1 DDX1 DNA2 DNAJA1 DSN1 DUSP1 DYNC1LI1 E2F7 EME1 EPB41L5 EXO1 EZH2 FBXO5 FEN1 GSTZ1 HFE HMGN2 HOXB2 IFITM1 ISCU KATNA1 KIF13B KIF18A KIN KMT2D KNTC1 KRTAP1-5 LRP2 MAD2L2 MAPK1 MCM2 MCM7 MIS18BP1 MMS22L MRE11 MTBP MTHFD2 MX1 NCAPH NME7 NOP53 NPHP4 NR1H3 NUDC NUP62 NUS1 PAM PARP1 PARP9 PDS5B PLPP1 POLA1 POLD3 POLR2G PPP2R5E PSMA2 PSMB2 PSMB5 PSMC4 PSMD1 PSMD13 PSMD14 PSMD3 PSMD8 PSME3 PTPRS PUF60 RACGAP1 RAD21 RAD23B RAE1 RAN RANBP1 RCC1 RECQL4 REN RFC4 RPS23 RUVBL1 SFMBT1 SHH SHTN1 SLC16A1 SLC1A4 SLC25A33 SLC27A3 SMUG1 STAG2 STAT1 STMN1 STRBP SUV39H2 TH THOC1 TNFRSF21 TOP2A TPMT TRIM46 TUBA1A TUBB2A UBE2I UBE2V2 XPO1 ZWINT

Column: mmc8.xlsx-Supplementary_Table_7-Unnamed_46
Genes (135): ACTL6A AKR1C2 ARID2 ASS1 ATG7 AUNIP B9D2 BARD1 BIRC5 BMP5 BUB1 BUB1B C5 CCDC69 CD163 CDK1 CDK5RAP2 CENPA CENPH CENPM CENPO CENPW CEP78 CHAF1B CHMP1B CKAP2 CKAP5 CKS1B CLU COPS7B CSNK2A1 CTSH CUL4A CXCR2 CYP4B1 CYP4F12 DCLRE1B DNAH1 DPF2 DSN1 DUOX2 DUSP1 DYNC1LI1 EP300 ERCC6L ESPL1 F2 FBXO5 FDXR FEN1 FGR FOXM1 GDI1 GEN1 GINS4 GTF2H4 HAAO HASPIN HLA-DRB5 HMGB2 HNRNPU HRC IL4R KIF1B KIF20B KIF4A KIFAP3 KIT LSS MAD2L2 MLH3 MRE11 MTBP NECTIN1 NSMCE2 NUDC NUP133 NUP62 ODF2 PARP1 PCNT PLPP3 PLXNB2 POLA2 PRIM1 PRSS21 PSMA2 PSMB5 PSMB7 PSMD1 PSMD10 PSMD14 PSMD2 PSMD4 PTGES2 RAB11FIP3 RAD21 RAD51 RAE1 RCC1 RECQL4 RMI2 RNF138 RPA2 RPS8 RTKN RUVBL1 SCLT1 SEH1L SERINC5 SKP2 SLC5A7 SMC3 SPC25 STIL SUPT6H TAF6 TFAP4 TH THEM4 TIMELESS TNKS2 TOP2A TPT1 TRPM4 TTF1 TUBA1A TUBA1C TUBB3 UHRF2 UNG VPS45 WRNIP1 YPEL5 YTHDC2

Column: mmc8.xlsx-Supplementary_Table_7-Unnamed_47
Genes (133): ABL1 ACLY ACSF3 ALDH1L1 ALDH8A1 ARF4 ATAD5 ATG5 ATG7 AURKA BAG6 BIRC5 BLM BUB1 CALM2 CAMSAP1 CCK CCNB1 CCNE1 CDC25C CDC5L CDC6 CDCA2 CDCA5 CDK5RAP2 CEBPG CENPF CENPO CENPQ CENPU CEP290 CEP57L1 CEP72 CEP78 CGAS CHAC2 CHEK2 CHMP2A CKAP5 CKS1B CKS2 CNOT9 CNTRL CNTROB CXCL10 CYP4F11 CYP4F8 CYRIB DCTPP1 DNAH1 DNAH14 DPF2 DST DVL2 DYNC1LI1 EID1 EIF4EBP1 EME2 ERCC6L ESCO2 FAXDC2 GEN1 GFI1 HEXIM1 HMGB2 HPGDS HSPH1 HTR1D ICAM1 IL33 KIF13B KIF4A KIFC1 KIT KPNB1 MAD1L1 MAD2L1 MCHR1 MCM4 MSH6 NCAPG NEK6 NPAS2 NSD2 NSDHL NUP160 NUP214 PADI2 PADI4 PANK2 PDE2A PDS5B PHF19 PIWIL1 PLXNB2 POLD1 POLD2 POLE3 POLQ POLR2K PSMA2 PSMA7 PSMB7 PSMB9 PSMD10 PSMD11 PSMD13 PSMD2 PSMD3 PSMD5 PSME3 RAD21 RCC1 RFC4 RNF8 RPA2 SEH1L SEMG2 SHH SLBP SMC4 SMUG1 SPP1 TAF11 TIMELESS TRAF5 TSG101 TUBAL3 UBE2C UBE2E2 UBE2I VTN ZW10

Column: mmc8.xlsx-Supplementary_Table_7-Unnamed_48
Genes (127): ACAT2 ALOX5 ANAPC2 ARL1 ASS1 B9D2 BUB1 CARM1 CCNA2 CD46 CDC25B CDC6 CDK1 CDK5RAP2 CDKN2B CECR2 CENPF CENPL CENPP CENPW CEP78 CHAMP1 CHD2 CHEK2 CKAP2 CKAP5 CKS1B CLDN18 CLPX CUL2 CXCL11 CYP4F3 DNMT3B DYNC1LI1 ERCC6L ESPL1 FADS1 FBXW5 FEN1 FGR GEN1 GINS1 GIPC1 GPATCH11 HES1 HMGB2 HSF1 HSPH1 HTR7 ID3 IFI44L IL27RA IL4R KAT6B KATNA1 KIF2A LAMP1 LIMA1 MCM2 MCM6 MEIS2 MSH6 MSTO1 NCAPH NEK6 NPC1 NPHP3 NUDC NUP153 NUP214 NUP85 NUSAP1 ODF2 P4HA3 PADI4 PARP3 PARP9 PDE4D PIGK PIK3R4 PLAA PLAGL1 POLB POLD3 POLE PRMT5 PSMB1 PSMB5 PSMB9 PSMC1 PSMD11 PSMD12 PSMD14 PSMD3 PSMD4 PSMD7 PSME3 PSRC1 PTPA PURA RACGAP1 RANBP1 RB1 RCC1 REEP1 RMI2 RPA2 RRS1 SHH SHTN1 SLC26A1 SMC1B SMC4 SRD5A1 STAG2 STIL STMN2 TBP TERT TMEM38B TNFRSF11A TOP2A TP53 TTK TUBB3 USP3 ZNF804A

Column: mmc8.xlsx-Supplementary_Table_7-Unnamed_49
Genes (128): AGBL5 AKR1C2 ANPEP AURKA B9D2 BMP5 BORA BRIP1 BUB1 C1R CCNB1 CCNE1 CCNI2 CCNY CCNYL1 CDK1 CDK5R1 CDK5RAP2 CDKN1A CENPU CENPW CEP128 CEP170 CEP290 CFAP157 CGAS CHAF1A CHMP1B CHMP2A CKS2 COG3 CUL1 CUL4A CXCL3 CXCL5 CXCR2 CYP4F2 DBF4B DCLRE1B DOCK11 DSN1 DUOX1 DUSP1 DYNC2I1 E2F1 FADS2 FAF1 FANCA FANCM FAT4 FAXDC2 FBXO43 FDXR FMNL2 GBP6 GPX1 HSF1 HUS1 IFITM1 JARID2 KIF18A KIFC1 KLF11 KNL1 MAP6D1 MCM2 MCM4 MIS18A MSH2 MSH3 MTBP NASP NCKIPSD NR1H3 NUDC NUP153 NUP160 P3H3 PCID2 PIF1 POLD3 POLE POLQ POT1 PPP4R3B PRIM1 PSMB2 PSMC1 PSMC2 PSMD12 PSMD13 PSMD14 PSMD4 PSMD5 PSMD8 PSME3 PTTG1 RACGAP1 RAD1 RAD51 RAE1 RASGRP1 RB1 RCC1 RNF26 RNF8 RPA2 SAC3D1 SMC1A SMC2 SMC4 STIL STMN1 STMN2 SUPT16H TENT4A TG TNFRSF21 TOP2A TPT1 TSG101 TUBA1C TUBAL3 TUBD1 UNG VTN XPO1 ZWINT

Column: mmc8.xlsx-Supplementary_Table_7-Unnamed_50
Genes (124): A2M ABL1 ACSBG1 ANXA3 ASF1B AURKA BBS4 BRCA2 CALM2 CCNYL1 CD46 CDCA5 CDK1 CDK2 CDK4 CDKN1A CENPA CENPF CENPW CEP78 CHMP1B CKS1B CKS2 CNOT6L CUL9 CXCL10 CXCL9 CYB5R1 CYP4F12 DBF4B DHFR DSN1 DUSP1 DYNC1LI1 DZIP1L E2F1 ECI2 EIF4EBP1 ENTR1 ESPL1 FANCA FIGNL1 GALNT1 GBP1 GPATCH11 GTF2H1 HELLS HLA-DRB5 HPGDS ID2 IFT22 INPP5D IRAK1 JMJD6 KIF13B KIF18A KIF4A KIN KNL1 LAMP1 LIG3 LRWD1 MAD2L1 MAPK3 MCM6 ME3 MIS18A MS4A2 MSH2 NAA50 NASP NECTIN3 NSDHL NUDC NUP133 ODF2 PARP1 PIWIL1 PIWIL2 POLD2 PRC1 PSMA2 PSMA7 PSMB2 PSMB5 PSMC2 PSMC3 PSMD14 PSMD5 PSMD7 PSRC1 RABGAP1 RAC3 RANBP1 RBM5 RECQL4 RGS12 RMI2 RPA2 RSAD2 RTTN SEH1L SHCBP1 SKP2 SPP1 STAG2 STARD9 SUMO1 TFAP4 TOP3A TPT1 TRIP13 TSPO TTK TTLL5 TUBA1C TUBAL3 UBE2V2 UHRF2 VAMP7 WRNIP1 YWHAH ZNF804A ZW10

Column: mmc8.xlsx-Supplementary_Table_7-Unnamed_51
Genes (119): ABL1 AGBL5 AKR1C2 ANP32E AP5Z1 APOBR AURKA BARD1 BBS4 BIRC5 BLM BRCA2 BUB1B C5AR1 CBX3 CCL28 CCNA2 CCNP CCNY CCT4 CD80 CDC26 CDC45 CDCA5 CDKN1A CENPA CEP290 CEP72 CEP78 CHMP4A CKS2 CYFIP2 CYP4F11 CYP4F8 DAXX DBF4B DIAPH3 DNA2 DRC9 DSN1 EXOSC10 FAM107A FANCB FANCG FEN1 GBP1 GEN1 GGT6 GTF2H4 HNRNPU HPGD HSF1 KDM4B KEL KIFC1 LILRB4 LIMA1 LRP2 LZTS2 MAD2L1 MAD2L2 MRE11 MTBP NABP2 NCAPG NCKAP5 NIPBL NLGN1 NSD2 NUP133 NUP155 OPTN PARP9 PCF11 POLE3 PRDM9 PRIM1 PSMA2 PSMA7 PSMB1 PSMB2 PSMB7 PSMC3 PSMC4 PSMD10 PSMD13 PSMD7 PSMD8 PSME3 PSRC1 PTPN2 PTTG1 RACGAP1 RAD21 RMI2 RNF8 SDS SKP1 SLC27A4 SMC1A SMC2 SPACA9 SPC24 SRD5A1 STAG2 STIL STX5 TADA2B TBC1D30 TIMELESS TOP2A TUBA1C TUBB3 TUBG1 WRNIP1 XPC XPO1 YWHAH ZBTB1

Column: mmc8.xlsx-Supplementary_Table_7-Unnamed_52
Genes (112): ABHD2 AKR1B10 ALG3 ANAPC4 BARD1 BBS2 BRCA2 CAPN3 CCND1 CD46 CD80 CDC25A CDKN1A CENPE CENPF CENPH CENPU CFH CHMP1B CKAP5 CKS1B CNOT10 CRY1 CSNK2A1 DBF4B DDB2 DHX36 DLGAP5 DNA2 DPYSL5 DTX3L DYNC1LI1 ERCC5 EXO1 EXOSC10 FANCB FAXDC2 FEN1 GINS4 HERC5 HNRNPU HSD17B8 ICAM1 ID2 IFT140 IFT81 IL4R ING1 KIF24 KIF2A KIFC1 MAD2L1 MCHR1 MCM4 MSTO1 MTBP MX1 MYH10 NCAPH NCOA6 NEIL3 NEK6 NME7 NOS3 NUDT19 NUP133 NUP155 NUP62 NUP85 P2RX7 PARPBP PIWIL1 POLD2 POLQ PRIM2 PSMA2 PSMB1 PSMB5 PSMB9 PSMD1 PSMD11 PSMD8 PVR RAB12 RABGAP1 RAD1 RAD21 RAD51 RAE1 RAN RCC1 RECQL4 REEP2 RNF207 RNF26 RPA2 RRS1 SKP2 SLC27A3 SMC1A SMC1B SPICE1 STAG2 STIL TG TLR4 TMEM38A TOP3A TSG101 TUBA1C UGT3A2 XPO1

Column: mmc8.xlsx-Supplementary_Table_7-Unnamed_53
Genes (115): ABCF3 ACLY AIF1L AQP1 ARID2 ATAD5 BARD1 BLM BORA CCNA2 CD86 CDC25C CDK2 CDK20 CDK9 CENPF CENPN CEP170 CEP76 CEP78 CHEK2 CHMP2A CHMP4A CHMP6 CLU CNTLN CXCL16 CXCR2 CYB5R1 DBF4B DDX1 DLGAP5 DTX3L DYNC1LI1 DYNC2I2 ERCC6L FAM107A FANCA GAPT GBP4 GINS3 GTF2H1 HAT1 HIRA HMGN2 HNRNPU HSF1 ICAM1 ID2 IRAG2 KIF24 KLHL22 MAD2L2 MAGEF1 MAP4 MAPK3 MCM6 MLYCD MSTO1 MYL4 NCKAP5L NCKIPSD NCOA6 NECTIN3 NEK6 NSD2 NUDT5 NUP160 NUP62 P4HA3 PAK2 PARP1 PARPBP PCBD1 PCID2 POLA1 PRC1 PSMA7 PSMB2 PSMB7 PSMC1 PSMC4 PSMD1 PSMD10 PSMD12 PSMD14 PSMD2 PTPN1 RAN RFC1 RFWD3 RMI2 RPA2 RUVBL1 SCYL1 SEH1L SGPL1 SKP2 SLC44A4 SMC1A SNRNP27 SPICE1 SRC ST3GAL6 STOML2 SURF4 TKFC TRIP13 TSPO TUBAL3 TUBD1 UGP2 UHRF2 WASHC5 WT1

Column: mmc8.xlsx-Supplementary_Table_7-Unnamed_54
Genes (112): A2M ACOX1 ALDH1A3 APOBR B9D2 BAZ1B BRCC3 BUB1 BUB1B CCNB1 CCND1 CCNE1 CCT2 CD86 CDK2 CENPA CENPU CEP128 CHD2 CHMP2A CKAP5 CXCL10 CYP4F11 CYP4F2 DHX36 DSN1 DUSP1 DYNC1LI1 E2F3 ENTR1 ESPL1 FANCG FCHO2 GBP5 GEN1 GINS4 GNG7 GOSR1 HERC5 HNRNPU HSPA1A HTN1 ICAM1 IFIH1 IFT81 KATNA1 KIF2A KNSTRN LMF1 MAGEF1 MAP4 MAPK3 MCM7 MLH3 MMS22L MSH2 NCAPH NCAPH2 NEK6 NOS3 NSD2 NUP160 NUP214 NUSAP1 PGR PHF19 PIK3R4 POLB POLD1 PPP1CB PSMB1 PSMB2 PSMB5 PSMB9 PSMD1 PSMD10 PSMD11 PSMD14 PSMD2 PSMD3 PSME3 PVR RAC3 RAD21 RAD51 RAD54L RECQL4 RGS12 RNF8 SLC52A3 SMC4 SMUG1 SNRPC SPACA9 STARD3NL STIL STN1 THEM4 TICRR TPD52L1 TPX2 TRIP13 TTF1 TTK TUBB2A TUBG2 VCP VPS72 WASHC5 YWHAH ZBTB1 ZW10

Column: mmc8.xlsx-Supplementary_Table_7-Unnamed_55
Genes (116): ABL1 ACTN1 ASS1 ATAD5 AUNIP BAZ1B BLM BORA BRCA2 CCNA1 CCND1 CCNE1 CCNY CDK1 CDKN2D CENPA CENPF CENPK CENPP CENPW CEP72 CEP76 CETN2 CHEK2 CKAP2L CKAP5 CREM CYP4F22 DACH1 DDX17 DNM1 DPF1 DSN1 DYNC1LI1 ESCO2 FAM13A FEN1 GEN1 GOLGA5 GPSM2 HELLS HNRNPUL1 HSD17B8 HSF1 KATNAL1 KIF2A KNSTRN LIMK2 LRP12 MAP4 MAPKAPK2 MYBL1 NCAPH NDC80 NPC1 NUP153 NUP160 NUP188 NUP85 ODF2 ORC6 PADI4 PAGR1 PANK2 PDE4D PDS5B PIN1 PIWIL2 PLA2G4A PLAGL1 POLD1 POLE POLE3 PRSS3 PSMA2 PSMB1 PSMB5 PSMB7 PSMB9 PSMC1 PSMC2 PSMD11 PSMD12 PSMD13 PSMD14 PSMD2 PSMD3 PSMD4 PSRC1 RAD51 RAN RB1 RBBP7 RFC1 RFWD3 RIF1 RNF8 RSAD2 SCLT1 SCUBE1 SERINC5 SLC25A25 SMC1A SNAI1 SPC24 STAT6 STC2 TKFC TRIM8 TUBA1C TUBB2A TUBB3 UBE2T VAV3 YPEL5 ZW10

Column: mmc8.xlsx-Supplementary_Table_7-Unnamed_56
Genes (110): ACOT11 ACSF3 ACTN2 AKR1C2 APOBEC3H ASS1 B9D2 BAZ1B BLM BRCA2 BRIP1 BRK1 C5AR1 CALR CCDC181 CCNA2 CCNB1 CCNB2 CCNE1 CCT5 CDC7 CDK2 CDK5R1 CDK5R2 CDKN1A CENPA CENPF CEP55 CGAS CHAMP1 CHEK2 CHMP1B CKAP5 CKM COPRS CSNK2A1 CUL4A CXCL9 CYP4F12 CYP4F2 DBF4B DGAT1 DNAH14 DSN1 ELAVL2 FBXW5 FBXW7 FIGNL1 FXYD3 GCC1 GEN1 GNAI1 GPSM2 HES1 HUS1 IFI44L KATNA1 KIF2A KNSTRN LMF1 LRPPRC MAD1L1 MCM3 MCM7 NCAPH NSD2 NUP62 OXER1 PARP3 PATZ1 PDE2A POLB POLE PSMA7 PSMB2 PSMB7 PSMB9 PSMC1 PSMC2 PSMC3 PSMD12 PSMD3 PSMD4 PSMD5 PURA RACGAP1 RNF168 RRS1 RSAD2 SKP2 SLC44A4 SMC1A SMC2 SNW1 SOAT1 SPDL1 STAG2 STN1 STRA8 STXBP1 SUPT16H TOP3A TSG101 TUBA1C TUBAL3 TUBG2 UNG YWHAH ZNF276 ZWINT

Column: mmc8.xlsx-Supplementary_Table_7-Unnamed_57
Genes (114): ABL1 BAG6 BRIP1 BUB1 CACYBP CARM1 CCL25 CCNE1 CCNG2 CCNY CDC25C CDC45 CDCA5 CDCA8 CDK2 CDK5R1 CELF1 CENPA CENPM CENPP CETN2 CHAF1A CHMP1B CHMP5 CKMT2 CUL1 CYP4F12 DAGLB DCTN1 DDX1 DLL4 DONSON DSN1 DUSP1 DYNC1LI1 DYNC2I1 FAF1 FANCB FIGN GBP6 GEN1 GINS1 GTF2H4 HACL1 HERC5 JARID2 KIF4A KIFAP3 KLHL22 KNL1 MALT1 MAP3K5 MAP4K4 MAST1 MCM2 MCM5 MYH10 NPAS2 NSD2 NUP133 NUP155 NUP160 NUSAP1 ODF2 P3H4 PAGR1 PAM PARP1 PARP2 PDCD1LG2 PIK3R4 POLN PPP1CB PRC1 PRIM1 PSMA2 PSMB1 PSMB5 PSMB9 PSMC1 PSMC2 PSMC3 PSMC4 PSMD10 PSMD13 PSMD4 PSMD5 PSRC1 PYGO2 RAD21 RIF1 RNF26 SGPL1 SMC1A SNAI1 SORL1 SPC24 SPC25 STARD3NL SUMO1 TCP1 TERT TEX15 TMEM38B TOP3A TTK TUBA1C TUBD1 TUBGCP6 WRNIP1 ZMPSTE24 ZNF276 ZW10 ZWINT

Column: mmc8.xlsx-Supplementary_Table_7-Unnamed_58
Genes (102): ABL1 ATAD5 AUNIP B9D2 BLZF1 BRCA2 CCNB2 CCNE1 CCNE2 CCNG1 CCT3 CDK2 CDK20 CENPF CENPO CEP170 CEP55 CFH CHAF1A CKS1B CTNNBIP1 CX3CR1 CYP4F8 DCTN1 DDX1 DHRS3 DNAH14 DNMT3B DONSON ELMOD2 ESCO2 ESPL1 ETFA GBP1 GBP6 GFRA1 GNAI1 GPSM2 HELLS HNRNPU HUS1 ID2 KATNAL1 KIF2A KLHL22 MAD1L1 MAD2L1 MEA1 MSH6 MYBL1 MYH10 NAPEPLD NAT10 NCAPG2 NEIL1 NIPBL NUDC NUP133 NUP85 ORC6 PARP1 PDS5B POLA2 POLQ PSMB2 PSMB5 PSMC1 PSMC2 PSMC3 PSMC4 PSMD13 PSMD5 PSMD7 PSMF1 PSRC1 PTGES2 RB1 RFC4 RMI2 RNF8 RRS1 SLC11A1 SOAT1 SPC24 SQLE STAG2 STC2 TH TOP2A TOP3A TRIP13 TTLL4 TUBA1A TUBA1C TUBG1 TUBGCP3 UNG WASHC5 WDR76 WHAMM XRCC2 ZWINT

Column: mmc8.xlsx-Supplementary_Table_7-Unnamed_59
Genes (104): ABHD3 ABL1 ADGRB1 AGPAT1 AGTRAP ALOX5 APOBEC3C ATAD5 BBS2 BRCA1 BRCC3 C1QA CALM2 CALR CAMSAP1 CCNB1 CCND1 CCNE2 CDC45 CDC7 CDCA8 CENPA CENPF CENPL CENPW CHAMP1 CHEK2 CKAP5 CNOT9 CTSH CYP4F3 DCTN1 DDX1 DECR2 DGAT1 ECE2 EMD ERCC4 ESCO2 EXO5 EXOSC10 FANCI GNB3 GTF2H1 HSPA1A HSPB1 MAPK3 MAST4 MCM7 MLH3 MSH3 MTBP MYH10 MZT1 NAA50 NIPBL NUP133 NUP188 ORC1 ORC5 PAGR1 PARPBP PIF1 PIK3R4 PLAGL1 POLA2 PSMA7 PSMB2 PSMB5 PSMB7 PSMC2 PSMC3 PSMD1 PSMD7 PSMD8 PSME3 PTTG1 RAD21 RASGEF1B RBBP7 RIF1 RMI2 RNF168 RNF20 SIX5 SMC1A SORL1 SP1 STIL SUPV3L1 SYS1 TDRKH TFAP4 TIMELESS TRIM15 TSPO TTL TUBA1C TUBB3 TUBGCP3 TUBGCP6 TYMS UBE2I YWHAH

Column: mmc8.xlsx-Supplementary_Table_7-Unnamed_60
Genes (101): ABCG1 ALDH1L2 ASAP3 ATAD2 AUNIP BARD1 BAZ1B BBS2 BCAT1 BRCA2 BUB1 CBR1 CCNE1 CCSAP CDC7 CKAP2 CKS2 CNTRL CXCL11 DEK DLGAP5 DSN1 DUSP1 DYNC1LI1 E2F1 ELMOD2 ETFDH GEN1 GNAI3 GPSM2 HNRNPU HSPH1 LRPPRC LZTS2 MAOA MAPK3 MCM2 MCM4 MSH6 MZT1 NCAPH NDC80 NUP160 NUP188 NUP62 NUSAP1 ORC1 PANK2 PARP3 PLA2G4A POLE3 POLI PRDM9 PRPF19 PSMA1 PSMA2 PSMB1 PSMB5 PSMB7 PSMB9 PSMC3 PSMC4 PSMD10 PSMD2 PSMD8 PSMF1 RAD51 RAD51AP1 RAD54L RCC1 RFWD3 RMI1 RNF8 SAA1 SEC13 SGPL1 SMC1A SMC1B SMC4 SPTLC1 SQLE SRC SRD5A1 STAG2 SUPV3L1 TDRKH TH THRA TKFC TRIB1 TRIM15 TSG101 TUBAL3 TUBB3 TUBD1 UBE2I VAPB VCX WBP11 XPO1 ZWINT

Column: mmc8.xlsx-Supplementary_Table_7-Unnamed_61
Genes (103): APOBEC3B ARRB2 ATAD5 B9D2 BUB1B CBX1 CCND1 CDC20 CDC45 CEL CEP170 CHEK2 CKAP5 COPB2 CXCL5 DBF4B DCTN1 DHRS3 DHX36 DNAJC2 DSCC1 DYNC1LI1 E2F3 ERCC5 ESCO2 F2 FBXW7 FIGNL1 GEN1 GNL1 GSTK1 HACD2 HASPIN HLA-DQB1 HNRNPU INSR KDM1B KIF2A KIN LZTS2 MAGEF1 MAP6D1 MAP7D3 MAPKAPK2 MAPRE1 MCM2 MCM3 MCM6 MIS18A MMAA MRNIP MSH6 MSTO1 MTOR MYH10 NCAPG2 NCAPH NEK2 NUP133 NUP85 OPTN PANK2 PCBD2 PHF13 POLD3 POLE3 POLQ PPARGC1B PPP5C PRKD1 PSMA1 PSMB2 PSMB4 PSMB7 PSMB9 PSMC1 PSMC4 PSMD1 PSMD10 PSMD11 PSMD14 PSMD3 PSRC1 RAD51 RAE1 RBBP7 RFC1 RUVBL1 S100A1 SEH1L SMC1A SMC1B SP1 TBC1D7 TMEM38A TOP3A TRIM46 TUBB3 TUBD1 TUBGCP3 TYMS VAPA YPEL5

Column: mmc8.xlsx-Supplementary_Table_7-Unnamed_62
Genes (101): ABHD2 ABL1 ADH4 ARHGAP21 AUNIP AURKB BLM BRCA1 BRIP1 C5 C5AR1 CALM2 CCNA1 CCNA2 CCND1 CCNE1 CDC25C CDC45 CDC7 CENPA CENPH CENPP CEP85 CHMP6 CKAP5 CLSPN CNBP DCDC1 DHX36 DSN1 DYNC1LI1 ECE2 ESCO2 EXOSC3 FANCB FEN1 FYRD1 GOSR2 GPX1 GPX2 HDAC5 HFE HMGB2 HSPH1 ITGA2B KIF4A KPNA4 MAD1L1 MAPK3 MCM5 MIS18A MSH3 MYH10 NABP2 NCAPD3 NCAPH NDC80 NDUFAB1 NME7 NUP62 NUP85 NUPR2 OARD1 ODF2 P2RX7 PARP1 PDCD7 POLD2 POLE3 PRC1 PSMA7 PSMB4 PSMB5 PSMB9 PSMC1 PSMC2 PSMD1 PSMD11 PSMD12 PSMD2 PSMD4 RANBP1 RFC1 SF1 SLC1A4 SMC1B SPDL1 SRD5A1 STAMBP STIL STK33 STRA8 SUPT16H TACC3 TBC1D30 TH TOP2A TRIM36 TUBAL3 TUBG1 UBE2T

Column: mmc8.xlsx-Supplementary_Table_7-Unnamed_63
Genes (104): A2M ACBD7 ACSBG1 ADH4 ALYREF ATAD2 BORA BRCC3 BTG2 C1QB CCNA2 CDC7 CDK2 CENPE CENPH CENPW CEP72 CKAP2 CKAP5 CLYBL CMPK2 CNOT9 CNTROB COPS7B CYTH3 DBF4B DHRS2 DHX36 E2F1 ENTR1 FBXO5 GEN1 HDAC5 HERC5 HFE HK1 IFT56 KATNA1 KIF20B KIF2A LIN9 MAD1L1 MAD2L1 MAP6D1 MCM3 MCM7 MGMT NCAPG NCAPH NSD2 NUP62 NUP85 ODF2 OPA1 ORC6 OXCT1 PAEP PANK2 PC PCID2 PES1 POLQ PRC1 PSMB1 PSMB7 PSMC2 PSMC3 PSMD11 PSMD2 PSMD3 PSMD4 PSMD5 PSMF1 PTPN2 RABGAP1 RAE1 RFC2 RMI2 RNF168 RUVBL1 SAA1 SCN4B SF3B3 SKP2 SMARCB1 SMC1A SMC2 SPACA9 SPHK1 SPOUT1 SRC SRRD STOML2 SULT1C2 SUV39H1 SWI5 SWSAP1 TACC3 TOP3A TPGS2 TRIP13 TUBG2 WRNIP1 ZWINT

Column: mmc8.xlsx-Supplementary_Table_7-Unnamed_64
Genes (100): ABL1 ASAP1 ATF5 BRCA1 BRCC3 CCDC181 CCNB1 CCNE2 CCNYL1 CDC25B CDC45 CDC7 CDKN1A CENPA CENPF CENPH CHAF1B CNBP CRIPT CSNK2A1 DNMT3A DONSON DSN1 ESCO2 FBXO5 FIGNL1 FPR2 GEN1 HNRNPU HPGD ITGB6 KAT6B KIF2A KIFAP3 LIN52 LRSAM1 MAP4 MAPK3 MAST2 MCM10 MCM5 MCM7 MIS18A MSH6 NASP NCAPD3 NDC80 NEK2 NIPBL NPAS2 NUP133 NUP62 NUSAP1 ODF2 OPRK1 ORC5 P2RX7 PCCA PIK3IP1 PIWIL4 PLEKHG2 POLA2 POLE3 PRDM9 PRDX4 PSMB9 PSMC1 PSMC2 PSMC3 PSMC4 PSMD12 PSMD13 PSMD3 PSMD4 PSMD5 PSMD7 PSRC1 PVR RAD1 RAD21 RANBP1 RAPGEF3 RBBP5 RDH13 REEP2 RFC5 SCART1 SIX5 SLC9A1 SMC1A SPDL1 STMN1 SUPT6H TRAF5 TRIM45 TUBB3 TUBG1 UBE2I VPS45 ZW10

Column: mmc8.xlsx-Supplementary_Table_7-Unnamed_65
Genes (95): ABAT AKR1B10 ARHGAP28 ASF1B AURKB C5 CCNA2 CCND1 CDC20 CDCA3 CDK2 CDK9 CDKN1A CDKN2B CENPF CEP170 CEP78 CEP89 CFL1 CKAP5 CSNK2A1 DCTN1 DDX17 DHFR DKC1 DPAGT1 DSCC1 FAM110C FANCB FBXW7 GEN1 GNAI1 GPSM2 HFE HMGB2 HPGD HSPA5 HSPA8 KDM5B KIF13B KIF4A LRPPRC MAD2L1 MCM8 ME3 MLYCD MRNIP MSH3 MYH10 NCKIPSD NEIL1 NUP133 ORC5 OSBPL10 PANK2 PIWIL2 POLN PSMA2 PSMB2 PSMC1 PSMC2 PSMC3 PSMD12 PSMD13 PSMD5 PSMD8 PSRC1 PTEN PVR RAD21 RAD51 RANBP1 RFC2 RFC3 RMI2 RNF8 RPS27L RTKN SEC13 SH2B1 SKA1 SPDL1 STXBP1 TFDP1 TRAF2 TTC19 TUBAL3 TUBB3 TUBG2 USP3 XPC YWHAH ZMIZ1 ZMPSTE24 ZWINT

Column: mmc8.xlsx-Supplementary_Table_7-Unnamed_66
Genes (92): ACOX1 ALDH1A3 ANXA11 APOBEC3H ATAD5 AURKB BBS4 BIRC5 BLM BMPR2 CALR CCNB1 CCNY CDC45 CDCA8 CDK2 CDKN2B CENPE CETN2 CHMP5 CLCN2 CUL1 DNA2 DRD1 DYNC1LI1 ELAVL1 ESPL1 FIGN GTF3C4 HINT2 HNRNPU IDE IGF2R IL4R IRAG2 KIN KLC3 LRWD1 MAPKAPK2 MAPRE1 MCM2 MCM8 MDM2 MTBP NCAPH NMU NUF2 NUP160 NUP85 PARP1 PARP2 PLAA PLK1 POLE3 POLQ PRC1 PRDM9 PSMA2 PSMA7 PSMB5 PSMC3 PSMC4 PSMD1 PSMD10 PSMD13 PSMD4 PSMD7 PTGDR2 RAC3 RAD51 RAD51AP1 RAD54L RAP2A RNF8 SDS SEC13 SEH1L SKA2 SLC1A4 SPICE1 SPOUT1 SPRY1 STAG2 SUPT6H TEX15 TNFRSF14 TRIP13 TSPO TUBAL3 TUBB3 TUBGCP6 ZWINT
